Paper: PMC10241836
Gene lists read by software from the paper's tables and supplementary files (Rummagene). Names were converted to human gene symbols, whatever the organism studied; row order is not kept.

Column: 41598_2023_Article_36066.pdf-1-No; 41598_2023_Article_36066.pdf-2-Unnamed_0; 41598_2023_Article_36066.nxml--No; 41598_2023_Article_36066.nxml--Functions
Caption: This section illustrates CEC’**2**  Mean and STD values of the optimal fitness obtained with competing algorithms on the CEC’2020 functions with \documentclass[12pt]{minimal} \usepackage{amsmath} \usepackage{wasysym} \usepackage{amsfonts} \usepackage{amssymb} \usepackage{amsbsy} \usepackage{mathrsfs} \usepackage{upgreek} \setlength{\oddsidemargin}{-69pt} \begin{document}$$Dim=20$$\end{document}Dim=20MeanF1F2F3F4F5F6F7F8F9F10
Genes (8): ATP5PF, F10, F2, F3, F5, F7, F8, F9
